Paper: PMC10730714
Source: Rummagene, which extracts columns of genes from supplementary tables. Genes are given as human symbols even where the study used another organism, and not in the table's order.

Column: main.nxml--Benchmark
Caption: The Modified Al-Biruni Earth Radius (BER) Algorithm is numerically compared to other approaches in **Table 3**  Modified Al-Biruni Earth Radius (MBER) Algorithm compared with other approachesF1StDF2F3F4F5F6F7F8F9F10
Genes (8): F5, F10, F3, F7, F8, F2, ATP5PF, F9
